Paper: PMC9967456
Source: Rummagene, which extracts columns of genes from supplementary tables. Genes are given as human symbols even where the study used another organism, and not in the table's order.

Column: ijms-24-03304.nxml--Ensembl_Gene_ID; ijms-24-03304.nxml--Gene_Symbol
Caption: 1 siRNA. The GeneID [55] and sequences of the targeted siRNA are presented in **Table 2**  GeneIDs [55] and sequences for small interfering RNA (Thermo Fisher Scientific-Ambion)C2CD4BEGR3FOSBIRF1JUNB
Genes (55): ATF3, BAMBI, BCL2A1, BIRC3, BTG2, C2CD4B, CCL2, CCL20, CD69, CD83, CITED4, CSF2, CX3CL1, CXCL1, CXCL2, CXCL3, CXCL8, EFNA1, EGR3, F3, FOSB, GEM, ICAM1, IER3, IER5, IL18R1, IL1A, IL6, IRF1, JUNB, KDM6B, LIF, MAP3K8, NEURL3, NFKBIA, NFKBIZ, NOCT, NUAK2, PMAIP1, PPP1R15A, PTGS2, RCAN1, RIPK2, RND1, SELE, TIFA, TMCC2, TNF, TNFAIP2, TNFAIP3, TNIP3, TRAF1, TRIB1, ZC3H12A, ZFP36

Column: ijms-24-03304.nxml--Target_Transcript
Caption: 1 siRNA. The GeneID [55] and sequences of the targeted siRNA are presented in **Table 2**  GeneIDs [55] and sequences for small interfering RNA (Thermo Fisher Scientific-Ambion)C2CD4BEGR3FOSBIRF1JUNB
Genes (5): C2CD4B, EGR3, FOSB, IRF1, JUNB
